Paper: PMC11162892
Gene lists read by software from the paper's tables and supplementary files (Rummagene). Names were converted to human gene symbols, whatever the organism studied; row order is not kept.

Column: JEV2-13-e12460-s009.xlsx-Sheet1-Genes
Genes (1953): A1BG, A2M, A2ML1, AARS1, ABAT, ABCB1, ABCB6, ABHD14A, ABHD14B, ABI1, ABI3BP, ACAA2, ACAD10, ACAN, ACAT2, ACE, ACE2, ACO1, ACO2, ACOT7, ACP1, ACP2, ACP3, ACSL3, ACSL4, ACTB, ACTN1, ACTN4, ACTR2, ACTR3, ACTR5, ACVR1B, ACY1, ACY3, ADAM10, ADAM22, ADAM9, ADAMTSL1, ADAMTSL2, ADAMTSL4, ADCY3, ADD2, ADGRF1, ADGRF5, ADGRG1, ADGRG2, ADGRG6, ADGRL1, ADGRL2, ADH1C, ADH5, ADIRF, AFM, AGRN, AGT, AHCY, AHNAK, AHSG, AJAP1, AK1, AK9, AKAP6, AKR1A1, AKR1B1, AKR7A2, AKR7A3, ALAD, ALB, ALCAM, ALDH1A1, ALDH1L1, ALDH2, ALDH7A1, ALDH9A1, ALDOA, ALDOB, ALDOC, ALPL, ALYREF, AMBP, AMIGO2, AMPH, AMY2A, ANG, ANGPTL1, ANGPTL2, ANGPTL3, ANKFY1, ANKHD1, ANO6, ANPEP, ANTXR1, ANXA1, ANXA11, ANXA2, ANXA3, ANXA4, ANXA5, ANXA6, ANXA7, AOC1, AOC3, AOX1, AP2A1, AP2A2, AP2B1, AP2M1, AP2S1, APCS, APEH, APOA1, APOA2, APOA4, APOB, APOC1, APOC2, APOC3, APOD, APOE, APOH, APOM, APP, APPL1, APPL2, APRT, AQP1, AQP2, ARF4, ARF5, ARF6, ARG1, ARHGAP1, ARHGAP18, ARHGDIA, ARHGDIB, ARL15, ARL3, ARL8B, ARMH4, ARPC1A, ARPC1B, ARPC2, ARPC3, ARPC4, ARPC5, ARPC5L, ARRDC1, ARSA, ARSB, ART1, ART3, ASAH1, ASGR2, ASL, ASNS, ASPA, ASPDH, ASS1, ATF6, ATF6B, ATIC, ATOX1, ATP12A, ATP1A1, ATP1A2, ATP1A3, ATP1B1, ATP1B2, ATP2A2, ATP2B1, ATP5F1A, ATP5F1B, ATP5F1C, ATP5PO, ATP6AP1, ATP6AP2, ATP6V0A1, ATP6V0A4, ATP6V0D1, ATP6V0D2, ATP6V1A, ATP6V1B1, ATP6V1B2, ATP6V1C1, ATP6V1C2, ATP6V1D, ATP6V1E1, ATP6V1F, ATP6V1G1, ATP6V1H, ATRN, AXDND1, AXL, AZGP1, AZU1, B2M, B3GALNT1, B3GNT2, B3GNT3, B3GNT9, B4GALNT3, B4GALT1, B4GALT3, B4GALT4, B4GAT1, BAIAP2, BAIAP2L1, BANF1, BASP1, BBOX1, BCAM, BCAN, BCHE, BDH2, BFSP1, BGN, BHMT, BHMT2, BKGD, BLMH, BLTP3A, BLVRA, BLVRB, BMP6, BOC, BPGM, BPI, BPIFB1, BPIFB2, BPNT1, BRD10, BRI3, BROX, BSG, BST1, BST2, BTD, BTN1A1, C11orf52, C18orf63, C1QB, C1QC, C1R, C1RL, C1S, C1orf116, C1orf159, C1orf56, C2, C3, C4A, C4B, C4BPA, C5, C6, C7, C8A, C8B, C9, CA1, CA11, CA12, CA2, CA4, CA6, CAB39, CABYR, CACHD1, CACNA2D1, CADM1, CADM3, CADM4, CALB1, CALCA, CALHM5, CALML5, CALR, CAMK2A, CAMK2B, CAND1, CANT1, CANX, CAP1, CAPG, CAPN1, CAPN2, CAPN5, CAPN7, CAPNS1, CAPS, CAPZA2, CAPZB, CASP14, CAT, CAVIN2, CBR1, CC2D1A, CCDC89, CCL14, CCL18, CCN2, CCN3, CCN5, CCT2, CCT3, CCT4, CCT5, CCT6A, CCT7, CCT8, CD109, CD14, CD151, CD160, CD163, CD177, CD248, CD27, CD276, CD2AP, CD300A, CD300LG, CD320, CD33, CD34, CD36, CD44, CD46, CD47, CD55, CD58, CD59, CD5L, CD74, CD81, CD84, CD9, CD93, CD99, CDC42, CDC42BPB, CDC5L, CDCP1, CDH1, CDH11, CDH13, CDH15, CDH16, CDH2, CDH5, CDHR2, CDHR5, CDSN, CEL, CEP85, CES1, CETP, CFB, CFD, CFH, CFHR2, CFHR4, CFI, CFL1, CGA, CHGA, CHGB, CHI3L1, CHL1, CHMP1A, CHMP1B, CHMP2A, CHMP2B, CHMP4B, CHMP4C, CHMP5, CHMP6, CHP1, CHRDL2, CHST3, CHST8, CILP, CILP2, CIMAP1A, CKB, CKM, CKMT1A, CLCN5, CLCN7, CLDN11, CLEC14A, CLEC3B, CLEC7A, CLIC1, CLIC4, CLMP, CLN5, CLTA, CLTB, CLTC, CLU, CMBL, CNDP1, CNDP2, CNP, CNTFR, CNTN1, CNTN4, CNTNAP3B, COBLL1, COCH, COL12A1, COL15A1, COL18A1, COL1A1, COL1A2, COL3A1, COL4A2, COL5A3, COL6A1, COL6A3, COLEC12, COMP, COMT, COPB2, CORO1A, CORO1B, COTL1, COXFA4, CP, CPB2, CPD, CPE, CPED1, CPLX2, CPM, CPN1, CPN2, CPNE3, CPNE5, CPNE8, CPQ, CPVL, CPXM2, CR1, CRB2, CRB3, CRIM1, CRIP2, CRISP1, CRK, CRKL, CRMP1, CRNN, CRPPA, CRTAC1, CRYAB, CRYL1, CRYM, CRYZ, CS, CSDE1, CSF1, CSF1R, CSN1S1, CSN2, CSN3, CSNK1A1, CSNK1G2, CSPG4, CSRP1, CST3, CST6, CSTA, CSTB, CTBP1, CTBS, CTH, CTHRC1, CTNNB1, CTSA, CTSB, CTSC, CTSD, CTSF, CTSG, CTSH, CTSL, CTSS, CTSV, CTSZ, CTTN, CUBN, CX3CL1, CXCL12, CXCL14, CXCL16, CYBRD1, CYCS, CYFIP1, CYP21A2, CYRIB, CYSRT1, CYSTM1, CZIB, DAG1, DAO, DARS1, DBH, DBI, DBN1, DBNL, DCBLD2, DCD, DCLK1, DCN, DCXR, DDAH1, DDAH2, DDB1, DDC, DDHD2, DDR1, DDX17, DDX55, DEFB1, DERPC, DHX9, DLAT, DLD, DLK1, DLK2, DLST, DMBT1, DMKN, DNAJA1, DNAJA2, DNASE1, DNASE2, DNER, DNM1, DNM1L, DPEP1, DPEP2, DPP4, DPP7, DPT, DPYS, DPYSL2, DPYSL3, DPYSL5, DSC1, DSC2, DSC3, DSG1, DSG2, DSP, DSTN, DYNC1H1, ECM1, EDDM3A, EDRF1, EEF1A2, EEF1B2, EEF1G, EEF2, EFEMP1, EFEMP2, EFHD2, EFNA1, EFNB1, EGF, EGFL6, EGFR, EHD1, EHD4, EIF4A1, EIF4H, EIF6, ELANE, ELFN1, EMCN, EML2, ENDOD1, ENG, ENO1, ENO2, ENO3, ENOPH1, ENPEP, ENPP1, ENPP2, ENPP3, ENPP7, ENTPD6, EPCAM, EPHA1, EPHA4, EPHB2, EPHB4, EPHB6, EPHX2, EPHX3, EPS8, EPS8L1, EPS8L2, ERAP1, ERBB4, ERV3-1, ERVMER34-1, ESAM, ESD, ETNPPL, EVPL, EXTL2, EZR, F10, F11, F12, F2, F5, F7, FABP1, FABP3, FABP5, FABP6, FAH, FAM135B, FAM151A, FAM171A1, FAM174A, FAM234A, FAM3B, FAM3C, FAM91A1, FASN, FAT2, FAT4, FBLN1, FBLN2, FBLN5, FBLN7, FBN1, FBP1, FBP2, FCAMR, FCGBP, FCGR3A, FCGR3B, FCMR, FCN2, FCN3, FDPS, FERMT2, FETUB, FGA, FGB, FGF1, FGF9, FGFBP2, FGFR1, FGFR2, FGFR3, FGG, FGL2, FH, FKBP1A, FKBP4, FLG, FLG2, FLNA, FLNB, FLOT1, FLOT2, FLRT1, FLRT2, FLRT3, FLT4, FMOD, FN1, FNBP1L, FOLH1, FOLR1, FOLR2, FREM1, FREM2, FRK, FSCN1, FSTL1, FSTL3, FSTL4, FTCD, FTH1, FTL, FUCA1, FUCA2, FXYD2, FZD4, FZD7, FZD8, G6PD, GAA, GABBR2, GALC, GALK1, GALM, GALNS, GALNT10, GALNT18, GALNT5, GANAB, GAPDH, GAPDHS, GAS6, GBA1, GBE1, GC, GCA, GCC2, GCHFR, GCNT2, GDA, GDF15, GDI1, GDI2, GET3, GFAP, GFPT1, GFRA1, GFUS, GGACT, GGCT, GGH, GGT1, GGT5, GGT6, GINM1, GIPC1, GK, GLA, GLB1, GLG1, GLMP, GLO1, GLOD4, GLRX, GLS, GLUD1, GLUL, GM2A, GMDS, GMPPA, GNA11, GNA13, GNAI1, GNAI2, GNAI3, GNAO1, GNAQ, GNAS, GNB1, GNB2, GNG12, GNG2, GNG7, GNPDA1, GNPTG, GNS, GOLGA3, GOLM1, GOLM2, GOT1, GOT2, GP1BA, GP2, GP5, GP6, GPC1, GPC3, GPC4, GPD1, GPD1L, GPI, GPLD1, GPM6A, GPNMB, GPR137B, GPRC5A, GPRC5B, GPRC5C, GPT, GPX1, GPX3, GPX4, GRB2, GRB7, GREM2, GRHPR, GRN, GSN, GSR, GSS, GSTA1, GSTA2, GSTM3, GSTO1, GSTP1, GUCA2A, GUCA2B, GUSB, H1-0, H1-10, H1-4, H1-5, H2AC21, H2BC26, H3-7, H4C1, HAAO, HABP2, HADHB, HAMP, HAVCR2, HBA1, HBB, HBD, HBE1, HBG1, HBG2, HEBP1, HEBP2, HEG1, HEPACAM2, HEXA, HEXB, HGD, HGFAC, HGS, HILPDA, HINT3, HK1, HLA-A, HLA-B, HLA-C, HLA-DMA, HLA-DMB, HLA-DRA, HLA-G, HMCN1, HMGB2, HMGB3, HMGN2, HNMT, HNRNPA1, HNRNPA2B1, HNRNPA3, HNRNPC, HNRNPD, HNRNPH1, HNRNPK, HNRNPM, HNRNPU, HP, HPD, HPGD, HPN, HPRT1, HPX, HRAS, HRG, HRNR, HS6ST2, HSP90AA1, HSP90AB1, HSP90B1, HSPA12A, HSPA1L, HSPA2, HSPA4, HSPA5, HSPA6, HSPA8, HSPA9, HSPB1, HSPD1, HSPE1, HSPG2, HYAL1, HYDIN, HYOU1, ICAM1, ICAM2, ICAM3, ICOSLG, IDH1, IDH2, IDH3A, IDH3G, IDUA, IFI30, IFNAR1, IFNAR2, IGF1, IGF2, IGF2R, IGFALS, IGFBP2, IGFBP3, IGFBP5, IGFBP6, IGFBP7, IGFLR1, IGLL1, IGLL5, IGSF10, IGSF8, IL13RA1, IL15RA, IL18BP, IL1R1, IL1R2, IL1RAP, IL6R, IL6ST, ILF3, INAFM2, IQGAP1, IQGAP2, IQSEC3, ISLR, ISM2, ISOC1, IST1, ITCH, ITFG1, ITGA1, ITGA2B, ITGA3, ITGAV, ITGB1, ITGB3, ITGB5, ITGB8, ITIH1, ITIH2, ITIH3, ITIH4, ITIH5, ITLN1, ITM2B, JAG1, JAML, JCHAIN, JUP, KATNAL2, KCNJ1, KCTD12, KHK, KHSRP, KIAA0319L, KIAA1549, KIF12, KIRREL1, KIT, KL, KLK1, KLK10, KLK11, KLK13, KLK3, KLK5, KLK7, KNG1, KPLCE, KPNB1, KPRP, KRAS, KREMEN1, KRT1, KRT10, KRT13, KRT14, KRT16, KRT17, KRT18, KRT2, KRT31, KRT34, KRT36, KRT4, KRT5, KRT6A, KRT6B, KRT72, KRT76, KRT78, KRT8, KRT80, KRT84, KRT85, KRT9, L1CAM, LAIR1, LALBA, LAMA1, LAMA5, LAMB1, LAMB2, LAMP1, LAMP2, LAMP3, LAMTOR1, LANCL1, LANCL2, LAP3, LASP1, LAYN, LBP, LCAT, LCN1, LCN15, LCN2, LCP1, LDHA, LDHB, LDLR, LEAP2, LEPR, LGALS1, LGALS3, LGALS3BP, LGALS7, LGALS8, LGALS9, LGI4, LGMN, LIFR, LILRA5, LIN7C, LINGO1, LINGO2, LIPA, LMAN2, LMNA, LMNB1, LNPEP, LOX, LPA, LPL, LPO, LRG1, LRP1, LRP10, LRP11, LRP2, LRRC15, LRRC19, LRRC4, LRRC57, LRRN4, LSAMP, LSR, LTA4H, LTBP1, LTBP2, LTBP3, LTBP4, LTF, LUM, LY6D, LY6H, LY75, LYN, LYPD3, LYPLA1, LYPLA2, LYVE1, LYZ, MADCAM1, MAL2, MAN1A1, MAN1B1, MAN1C1, MAN2A1, MAN2A2, MAN2B1, MAN2B2, MANBA, MANSC1, MAP1A, MAP1B, MAP2, MAP2K1, MAP4, MAP6, MAPK1, MAPK15, MAPRE3, MAPT, MARCKS, MARCKSL1, MASP2, MAT2A, MB, MBP, MBTPS1, MCAM, MDGA1, MDH1, MDH2, MED17, MEGF8, MEGF9, MELTF, MEP1A, MERTK, MET, METAP2, MFAP5, MFGE8, MGAM, MGAT5, MIF, MINPP1, MITD1, MME, MMP11, MMP7, MMP9, MMRN1, MMRN2, MPDZ, MPO, MPST, MPZL1, MRC1, MRGPRF, MSLN, MSMB, MSN, MSRA, MST1, MTHFD1, MUC1, MUC16, MUC20, MUC4, MUC5AC, MUC5B, MUC6, MUCL1, MVB12A, MXRA5, MXRA8, MYDGF, MYH10, MYH13, MYH2, MYH3, MYH4, MYH7, MYH7B, MYH8, MYH9, MYL6, MYLK, MYO1B, MYO1C, MYO1D, MYO6, MYOC, MYOF, MYRF, NACA, NAGA, NAGLU, NAGPA, NAP1L1, NAPA, NAPB, NAPG, NAPRT, NAPSA, NARS1, NAXE, NCAM1, NCAN, NCCRP1, NCKAP1, NCR3LG1, NCSTN, NDRG1, NDRG2, NDST1, NDUFS1, NDUFS5, NECTIN1, NECTIN2, NECTIN3, NECTIN4, NEDD4L, NEFL, NEGR1, NELL1, NENF, NEO1, NEU1, NFASC, NGFR, NHERF1, NHERF2, NHLRC3, NIBAN2, NID1, NIT1, NIT2, NME1, NME2, NOTCH3, NPC2, NPEPPS, NPHS1, NPHS2, NPM1, NPNT, NPR3, NPTN, NQO1, NQO2, NRK, NRP1, NRXN1, NRXN3, NSF, NSFL1C, NT5C, NT5E, NTM, NTN4, NUCB1, NUCB2, NUCKS1, NUCLEOLIN, NUDC, NUTF2, NYNRIN, OAF, OGFOD3, OGN, OLA1, OLFM1, OLFM2, OLFM4, OLR1, OMD, ORM1, ORM2, OSCAR, OSMR, OTUB1, OXSR1, P2RX4, P4HB, PA2G4, PABPC1, PACSIN1, PACSIN2, PACSIN3, PAFAH1B1, PAICS, PAK4, PALS1, PAM, PAPPA2, PARD6B, PARK7, PATJ, PBLD, PC, PCBD1, PCBP1, PCBP2, PCDH1, PCDH12, PCDH9, PCDHGC3, PCK1, PCK2, PCMT1, PCOLCE, PCSK1N, PCYOX1, PDAP1, PDCD10, PDCD1LG2, PDCD6, PDCD6IP, PDE8A, PDGFC, PDGFD, PDGFRB, PDHA1, PDHB, PDIA3, PDIA4, PDIA6, PDLIM5, PDXK, PDZK1, PEBP1, PEBP4, PEF1, PEPD, PF4, PFKL, PFKM, PFN1, PFN2, PGA3, PGAM1, PGAP6, PGC, PGD, PGK1, PGLS, PGLYRP1, PGLYRP2, PGM1, PGM2, PHACTR4, PHB1, PHB2, PHGDH, PHPT1, PHYHD1, PI15, PI16, PI3, PIANP, PIGR, PIK3IP1, PILRA, PIP, PIP4P1, PKD1, PKHD1, PKLR, PKM, PKN2, PKP1, PLA2G15, PLA2R1, PLAU, PLAUR, PLBD2, PLCD1, PLCG2, PLD3, PLEC, PLEKHB2, PLG, PLIN2, PLIN3, PLOD1, PLOD2, PLP1, PLPPR1, PLS3, PLSCR1, PLXDC1, PLXDC2, PLXNB1, PLXNB2, PNP, PNPLA8, PNPO, PODN, PODXL, POMGNT1, PON1, POR, PPBP, PPIA, PPIB, PPIC, PPL, PPME1, PPP1CA, PPP1R7, PPP2R1A, PPP3CA, PPP3R1, PPP4R3A, PPP5C, PPT1, PPT2, PRCP, PRDX1, PRDX2, PRDX4, PRDX5, PRDX6, PRELP, PREP, PRG2, PRG4, PRKAA1, PRKAR2A, PRKCD, PRKCG, PRKCZ, PRKD2, PRND, PRNP, PROCR, PROM1, PROM2, PROS1, PROZ, PRPS1, PRR4, PRSS23, PRSS3, PRSS8, PRTN3, PSAP, PSAT1, PSCA, PSMA1, PSMA3, PSMA6, PSMB1, PSMD14, PSMD7, PSME1, PSMF1, PTER, PTGDS, PTGER3, PTGFRN, PTGR1, PTGR2, PTH1R, PTK7, PTN, PTPA, PTPN13, PTPRB, PTPRC, PTPRG, PTPRJ, PTPRK, PTPRM, PTPRN, PTPRO, PTPRS, PTPRZ1, PTTG1IP, PVALB, PVR, PYGB, PYGL, PYURF, PZP, QDPR, QPCT, QPRT, QSOX1, RAB10, RAB11B, RAB13, RAB14, RAB18, RAB1A, RAB1B, RAB21, RAB25, RAB27A, RAB29, RAB2A, RAB34, RAB35, RAB3A, RAB3B, RAB3D, RAB5B, RAB5C, RAB6A, RAB7A, RAB8A, RAC1, RAC2, RACK1, RAD23B, RALA, RALB, RALGPS2, RAN, RAP1A, RAP2B, RAP2C, RAPGEF3, RARRES1, RARRES2, RASEF, RBBP9, RBP2, RBP4, RBP5, RDX, RECK, REG1A, RENBP, RETN, RGMA, RGN, RHOA, RHOF, RHOG, RNASE1, RNASE2, RNASE3, RNASE4, RNASET2, RNF128, RNF13, RNF149, RNF150, RNF167, RNH1, RNPEP, ROBO4, ROR1, RPL10A, RPL11, RPL12, RPL13, RPL14, RPL17, RPL19, RPL22, RPL23, RPL23A, RPL27, RPL27A, RPL29, RPL31, RPL4, RPL5, RPL6, RPL7, RPL7A, RPL8, RPL9, RPLP0, RPLP2, RPS11, RPS12, RPS13, RPS14, RPS15A, RPS16, RPS17, RPS18, RPS19, RPS2, RPS20, RPS23, RPS27, RPS28, RPS3, RPS3A, RPS4X, RPS6, RPS8, RPS9, RRAS, RRAS2, RRBP1, RTN4, RTN4R, RTN4RL1, RTN4RL2, RUVBL1, RUVBL2, S100A11, S100A12, S100A13, S100A16, S100A2, S100A4, S100A6, S100A7, S100A8, S100A9, S100P, S1PR1, SAA4, SACK1G, SAG, SAR1A, SBSN, SCAMP2, SCARB2, SCGB1A1, SCIN, SCPEP1, SCRN1, SCRN2, SDC1, SDC2, SDC4, SDCBP, SDCBP2, SDF4, SDHA, SDSL, SECTM1, SELENBP1, SELENOP, SELL, SEMA4B, SEMA5A, SEMA6D, SEMA7A, SEMG1, SEMG2, SEPTIN11, SEPTIN2, SEPTIN5, SEPTIN7, SEPTIN9, SERINC3, SERINC5, SERPINA1, SERPINA3, SERPINA4, SERPINA5, SERPINA6, SERPINA7, SERPINB1, SERPINB12, SERPINB13, SERPINB3, SERPINB4, SERPINB5, SERPINB6, SERPINC1, SERPIND1, SERPINF1, SERPINF2, SERPING1, SERPINH1, SERPINI1, SETX, SFPQ, SFRP1, SFRP4, SGSH, SGSM2, SH3BGRL, SH3BGRL3, SH3GL2, SHANK2, SHBG, SHISA4, SHISA5, SHISA6, SHMT1, SHMT2, SIAE, SIRPA, SIRPB1, SKP1, SLC12A1, SLC12A3, SLC15A2, SLC17A5, SLC1A2, SLC22A8, SLC25A12, SLC25A3, SLC25A4, SLC25A5, SLC26A4, SLC34A1, SLC34A2, SLC36A2, SLC39A5, SLC3A1, SLC3A2, SLC44A2, SLC6A19, SLIT2, SLITRK1, SLITRK3, SLITRK4, SLK, SLPI, SLURP1, SLURP2, SMIM24, SMIM5, SMO, SMPD1, SMPDL3A, SMPDL3B, SMR3A, SMS, SNAP23, SNAP25, SNAP91, SNCA, SNCB, SNCG, SNED1, SNF8, SNRPD3, SNX18, SNX9, SOD1, SOD2, SOD3, SORD, SORL1, SORT1, SPARCL1, SPAST, SPESP1, SPINK1, SPINK5, SPINK7, SPINT1, SPINT2, SPOCK1, SPOCK2, SPP1, SPP2, SPPL2A, SPRING1, SPRR1A, SPRR2A, SPRR3, SPTAN1, SPTBN1, SPTBN2, SRI, SRSF1, SSC4D, SSC5D, ST13, ST3GAL4, ST3GAL6, ST6GAL1, STC1, STEAP4, STIP1, STK24, STMN1, STOM, STOML3, STRADB, STX1B, STX3, STX7, STXBP1, STXBP2, STXBP4, SUB1, SUCLA2, SUCLG1, SULF2, SUSD1, SUSD2, SUSD5, SV2A, SVEP1, SVIP, SYN1, SYN2, SYNGR1, SYP, SYPL1, SYT1, SYTL2, TACSTD2, TAGLN2, TAGLN3, TALDO1, TAOK3, TARS1, TBC1D10A, TBC1D10C, TBC1D14, TCN1, TCP1, TCTN3, TF, TFF1, TFF2, TFF3, TFPI, TFPI2, TFRC, TGFB1, TGFBI, TGFBR2, TGFBR3, TGM1, TGM3, TGM4, THBS1, THPO, THSD7A, THY1, TIMD4, TIMP1, TIMP3, TINAGL1, TKFC, TKT, TLN1, TM7SF3, TMEFF2, TMEM106A, TMEM106B, TMEM108, TMEM132A, TMEM192, TMEM25, TMPRSS2, TNC, TNFRSF10C, TNFRSF11B, TNFRSF12A, TNFRSF14, TNFRSF1B, TNFRSF21, TNFRSF8, TNXB, TOLLIP, TOM1L2, TPBG, TPI1, TPM1, TPM3, TPP1, TPPP3, TPST2, TPT1, TRABD2B, TRAP1, TREH, TRHDE, TRIM14, TRIM47, TRPV5, TSG101, TSPAN1, TSPAN3, TSPAN9, TTC38, TTLL7, TTR, TTYH3, TUBA4A, TUBB, TUBB2A, TUBB2B, TUBB3, TUBB4A, TUBB4B, TUFM, TWSG1, TXN, TXNDC17, TYRO3, UBA1, UBE2L3, UBE2V1, UBTD1, UCHL1, UEVLD, UGDH, UGP2, ULK3, UMAD1, UMOD, UNC5C, UPK1A, UPK2, UPK3A, USP5, VAMP2, VAMP5, VAMP8, VARS1, VASN, VAT1, VCAM1, VCAN, VCL, VCP, VDAC1, VDAC2, VEGFC, VGF, VIL1, VIM, VMO1, VNN1, VPS13A, VPS25, VPS28, VPS29, VPS35, VPS37B, VPS37C, VPS37D, VPS4A, VPS4B, VPS9D1, VSIG2, VSIG4, VSNL1, VTA1, VTCN1, VTN, VWA1, VWCE, VWF, WARS1, WASHC3, WASL, WDFY3, WDR1, WDR62, WFDC2, XDH, XPNPEP1, XPNPEP2, XRCC6, XYLT1, XYLT2, YES1, YIPF3, YWHAB, YWHAE, YWHAG, YWHAH, YWHAQ, YWHAZ, ZG16B
